Paper: PMC4021071
Source: Rummagene, which extracts columns of genes from supplementary tables. Genes are given as human symbols even where the study used another organism, and not in the table's order.

Column: 1472-6882-14-137.pdf-3-Gene
Genes (9): COL1A1, FGF2, IL1R1, IL1R2, MAPK13, MMP9, MYC, PRKCA, PTGS2
